Paper: PMC5536173
Source: Rummagene, which extracts columns of genes from supplementary tables. Genes are given as human symbols even where the study used another organism, and not in the table's order.

Column: v1.xml-Table_2-Chemokine_nomenclature
Genes (9): CCL20, CCL4, CCL25, CCL2, CXCL8, CXCL10, CXCL12, CX3CL1, CCL5

Column: v1.xml-Table_2-Cognate_ligand
Genes (8): CCR6, CXCR1, CXCR4, CCR9, CX3CR1, CXCR3, CCR5, CCR2
